Gene lists read by software from the paper's tables and supplementary files (Rummagene). Names were converted to human gene symbols, whatever the organism studied; row order is not kept.

Genes (5): HBEGF PTGS2 IL1B PIM1 SERPINB2
Column: NIHMS1759317-supplement-table_S10.xls-SITable10_KEGG_2019_MicHigh_tab-Genes
Caption: and overlap with genes found in the cluster described above in the species-level analysis (**Table S10**)

Genes (80): HS3ST1 KRT24 CRNN FOXN2 KRTAP1-5 PTGS2 OVOL1 TMCC3 IL6 OCLN CCN1 CEACAM6 AMOTL2 ANKRD22 ERRFI1 KRT13 IRS2 ARL4C ADAMTS9 FGD4 CAPN14 ARRDC3 CXCL1 CREB5 RGS2 KRTAP2-3 RGCC SHROOM3 LIPH MOSMO SPOCD1 CD274 SPRR2D MALL HMGCR SPRR2F CDKL5 HBEGF MAF SMURF2 LIF IVNS1ABP CXCL8 EFNA1 SPRR1B SPRR3 RFLNB AKAP12 SAMD4A NR4A1 ADAMTS15 PHC1 TNF CLDN4 DUSP5 ELF3 SLC2A3 SPRR1A FAM156B CSF3 FGF7 BDKRB1 EPHB3 MUC16 DKK1 SBSN SLC15A2 KANK4 CEACAM5 ARHGAP29 PDP1 CCN2 VGLL3 KDM6A SPRR2E PIM1 SRF TRIB2 CNN2 KRT34
Column: NIHMS1759317-supplement-table_S7.xls-SITable7_MicSpecies-ENSG; NIHMS1759317-supplement-table_S7.xls-SITable7_MicSpecies-symbol
Caption: the expression of 80 differentially expressed host genes across the four hominids (Figure 4A; **Table S7**)

Genes (44): OVOL1 HMGCR AMOTL2 SMURF2 SLC2A3 IVNS1ABP IRS2 PTGS2 SRF CD274 SHROOM3 KRT34 SAMD4A OCLN CXCL8 RFLNB PIM1 ADAMTS9 CCN2 ERRFI1 FGD4 IL6 CLDN4 ARHGAP29 FOXN2 EPHB3 CREB5 TRIB2 RGS2 MOSMO CXCL1 SPOCD1 EFNA1 ELF3 RGCC CSF3 AKAP12 KRTAP1-5 HS3ST1 HBEGF VGLL3 LIF ANKRD22 KRTAP2-3
Column: NIHMS1759317-supplement-table_S11.xls-SITable11_TWAS_MicGeneCorrelati-symbol
Caption: CD, IBD, ulcerative colitis, body mass index, body fat percentage, and schizophrenia (Figure 4D; **Table S11**)

Genes (44): LIF OVOL1 ZNF750 SPRR2F IL1B SPRR1B PIM1 CCN1 SAMD4A AMOTL2 SPRR1A KRTAP2-3 NFKBIZ SPRR2D SPRR2A TMCC3 SPRR3 CCN2 FOXA1 IL36RN CLDN4 CRCT1 CXCL8 TMEM100 IL6 PTGS2 TNF SBSN KRT24 HBEGF DUSP5 IFFO2 TMPRSS11B DKK1 IL1RN IL36G SERPINB2 LFNG GRHL3 FAM156B SOX7 S100A11 MALL MAL
Column: NIHMS1759317-supplement-table_S9.xls-SITable9_Pathways-ENSG; NIHMS1759317-supplement-table_S9.xls-SITable9_Pathways-symbol
Caption: pathways that drive the expression of the top 44 unique host genes (Figure 4B; **Table S9**)

Genes (28): RGCC SRF DUSP5 KDM6A CLDN4 TNF FGD4 PTGS2 LIPH AKAP12 SAMD4A PIM1 IL6 NR4A1 EPHB3 ARHGAP29 CDKL5 PDP1 DKK1 ADAMTS9 HBEGF SLC2A3 IRS2 SMURF2 SHROOM3 RFLNB CNN2 HS3ST1
Column: NIHMS1759317-supplement-table_S8.xlsx-GO_MolecularFunction-Genes
Caption: as cytokine activity, interleukin (IL)-7 signaling, malaria, Legionellosis, and tumor necrosis factor (TNF) signaling (**Table S8**)

Paper: PMC8647622
